Paper: PMC11561458
Source: Rummagene, which extracts columns of genes from supplementary tables. Genes are given as human symbols even where the study used another organism, and not in the table's order.

Column: mmc2.xlsx-ID4_interacting_proteins-Unnamed_1
Genes (304): AHSG, ALDOC, PPIF, SLC3A2, MOB1B, NEDD8, BAG6, ME2, JPT2, PSME1, RPAP1, CSK, RCC2, NDUFA13, JPT1, BOLA2, HMGA1, GPNMB, PARP1, MFF, CNDP2, SLC39A11, CCNA2, GSR, TNS2, EIF3C, MAN2B1, IPO7, PSMB6, SEPHS1, RPP30, HMGN2, GATAD2B, RARS1, TMPO, NDUFA6, TGS1, AK1, PTMS, PSAP, DYNLRB1, SRP9, CLIC4, RAB1A, POLR2E, TCF3, ID4, VDAC3, MANF, CEPT1, FN1, PSMB1, ATP6V1G1, NUDC, SKIC8, HBB, DNAJB11, PSME3, IGFBP2, PAFAH1B1, RAB5B, CAMK2G, RAB10, ARF4, TCF12, SRSF1, RAB18, ATP5PD, TPD52, YIF1B, LIMD2, CLTB, IPO4, FSCN1, USP53, UGDH, SEC62, AAAS, CNPY3, SRPRB, PBDC1, DDOST, CSE1L, PSMA6, DPP3, PA2G4, TAX1BP3, RCN1, IDH3A, DDX39B, PDIA4, UFM1, MCM4, TOLLIP, PGM1, MRPS27, MESD, BSG, TEX101, CHMP4B, TBCA, DDAH1, PCYOX1, GOT2, SDHA, PABPN1, NPC1, NOMO1, NSFL1C, PTGES3, CBX3, PIR, ATOX1, ATP6V1B2, COPS2, ARL3, CAMKK2, SRSF7, PGLS, TXNDC5, DDT, UMPS, PPP2R1A, AGA, BRAT1, CDV3, FTH1, RPL5, ACAT2, STK4, HSD17B12, LAMP1, DNAJC8, NDUFB8, SF3A1, SRP54, GLO1, NRDC, BID, CAVIN3, GDI2, STX12, SGTA, BACC1, MCM5, RBBP7, IFITM3, PSMC6, PAFAH1B3, LAP3, ACO1, CFL2, PPT1, RETREG3, SBDS, TOMM22, SAE1, CTPS1, PLS3, UBE2N, SARS1, IGF2, FKBP3, GLRX5, FABP4, HK2, WRNIP1, ARHGAP1, MYOF, HEXA, ACSF2, TSC22D3, APEX1, GLG1, CIAPIN1, SEPTIN7, ETFB, RTN3, MAP4, PRRC2A, CNPY2, PRPSAP1, ARMC6, SAR1A, COTL1, PYGB, MYDGF, FABP5, RTN4, ERO1A, EIF3M, SSR1, MTPN, HDGF, PSPH, ADGRB3, ASPH, WDR1, UBE2L3, AK2, ITGB1, ISYNA1, NDUFA2, COPS7B, SEC22B, NECAP1, HPRT1, IMPDH2, ANP32B, RBMXL1, CYB5B, COPS4, PRRC1, TIMP2, ERP29, CYCS, SF3B3, NUB1, LRRC59, LAMTOR3, CARHSP1, SHMT1, ANXA4, PFDN1, YIPF5, HS1BP3, AHSA1, AIMP2, PSMD7, SPP1, SH3KBP1, P4HA1, SLC25A4, PDAP1, FAM50A, PSMC5, LSM4, SHMT2, PSMB2, KPNA2, LMNB1, LAMP2, TIMCC, TIGAR, PHB2, EMC8, LGALS9, MAPRE1, TMSB4X, GSTO1, H1-6, EIF2S2, GNS, ABI1, ZYX, HTRA2, CHCHD2, ABHD10, EDF1, VAPB, PCMT1, LSM2, EIF2B2, PPP2R1B, IDI1, EIF5, PFDN2, PICALM, PSMA4, APC, CISD1, IFRD1, FKBP9, GPX1, EIF3L, PRDX3, LAMTOR1, GANAB, ANXA3, ARHGEF10L, TTC22, AKR1A1, CAMK2D, RBMX, SUB1, NHERF1, TXNRD1, FBLN2, RAB14, SF1, DHX9, STMN1, NAXE, TAX1BP1, UQCRFS1, PRKCSH, ATP5IF1, HSPA2, MDH1, ETFDH, NT5C2, UBE2V2, ITPA, BAG4
